Paper: PMC8260768 (part 2 of 2)
Source: Rummagene, which extracts columns of genes from supplementary tables. Genes are given as human symbols even where the study used another organism, and not in the table's order.

Column: 41467_2021_24442_MOESM3_ESM.xlsx-Sup_Data_15-iCisT_IndMouse-UP-Unnamed_3; 41467_2021_24442_MOESM3_ESM.xlsx-Sup_Data_16-iCisT_IndMouse-DWN-Unnamed_3; 41467_2021_24442_MOESM3_ESM.xlsx-Sup_Data_17-iCisT_X09_PKF-UP-Unnamed_3; 41467_2021_24442_MOESM3_ESM.xlsx-Sup_Data_18-iCisT_X09_PKF-DWN-Unnamed_3; 41467_2021_24442_MOESM3_ESM.xlsx-Sup_Data_19-iCisT_M100-UP-Unnamed_3; and 3 more
Caption: Single-cell RNA sequencing was carried out within six primary T-ALL samples (Supplementary Data **1**)  Supplementary Data 1-22
Genes (1731): ZNF551, NR2E3, ZNF326, ZNF250, SP9, MSI1, OTX2, ZNF48, DRGX, NFATC2, ZNF107, ZNF354B, ZNF419, PGR, DR1, NFE2L1, ONECUT3, GFI1B, ZNF200, ZNF622, SNAPC5, FLI1, ELF2, SMAD2, SNAI3, CEBPE, SMARCA5, ZBTB20, ZNF484, ZNF41, ZNF805, EHF, DLX4, NKX2-6, POLR2A, ZNF785, UBE2V1, KLF11, SP7, OTUD4, NME1, ZBTB49, SHOX, CYCS, UBB, ZNF765, MSI2, PLAG1, LIN28B, IRX3, FANK1, FOXD1, VAX1, ZNF461, KIF22, MORN1, ZNF43, ZNF343, PPARG, SOX3, ZNF675, NFKB1, NEUROD2, ZNF287, CCDC25, SP2, NONO, TCF21, PROX1, ZBTB8B, EBF2, ODC1, ZNF436, ETV2, PRDM1, TFAP4, CD59, GLIS1, HOXB3, TEAD2, HBP1, ETV6, ESRP1, HAND2, RFX6, ZNF132, RBM22, TCF12, SSX2, ESRRB, TET1, SP3, TCF4, EZR, HOXA10, SOX13, RBM42, VPS4B, HOXB2, EZH2, ZNF732, KLF10, NKX6-1, ZNF790, ZNF260, ZNF800, ZNF341, SMARCA1, ZNF683, ZNF491, BOLL, KDM5A, IKZF4, CTBP2, KLF2, STAT6, ZCCHC17, ZNF506, ZBTB12, OVOL1, ETS1, DDIT3, POU2AF1, POU2F3, CREB3L4, HOXA3, KLF4, DLX5, CTBP1, ZFP2, ZNF420, POU1F1, ZNF12, ZNF552, HOXA7, UBTF, U2AF1, AKR1A1, HMX1, ZNF623, ZNF121, TFCP2L1, PKM, ZSCAN16, DUXA, HMGA1, ZNF217, PAX9, ZDHHC5, ZNF513, TERF1, XBP1, ZNF600, HIVEP2, SREBF1, PBX2, IRF5, HMG20B, FERD3L, ZNF143, BCLAF1, MYF5, RFX7, ZNF236, NKX1-2, MYOD1, KLF17, TBX18, ZNF736, PHF8, SIX3, GLI1, ZNF568, ZNF574, ZNF233, ZNF641, ZNF211, GPAM, UTP18, ZNF319, POU5F1B, SMAD7, ZBTB46, CREB3, GABPB1, DBX2, FOXP4, NR4A2, IRF8, SP5, SMAD5, ZNF557, ZNF780A, ZNF789, EMX1, H1-10, PRDM4, HSFY1, TCF7L1, SALL1, ZNF549, TBX6, RFC3, EBF4, RBBP5, VENTX, CREBZF, FOXL2, MEIS1, DMBX1, ZIC4, POU2F1, ZNF385D, RTL8A, SMUG1, EN1, ZBTB3, ZFPM1, HIC1, ZNF397, SMARCC1, ZNF479, HOXA4, CRTC2, ZNF711, BRF2, NFYB, ZNF438, TCF7, FOXE3, TERF2, ZFP69B, CPSF4, POU6F1, PURG, BANP, NR3C1, NR1I3, FEV, ZNF34, ZNF460, ISL2, ZNF541, ZNF517, NR1D2, CNOT6, ZNF219, ZNF311, E2F8, DUSP26, MTERF1, CELF4, ZNF235, ZNF695, BCL6, FOXJ1, LAS1L, MRPL1, HES1, ARID3A, ZNF689, ZFP90, ZNF630, NXPH3, ZNF362, IRX4, ZNF672, MAFB, STAU2, ELK4, ZNF256, ZSCAN2, TBPL1, E2F6, ID4, ZSCAN30, ZNF671, BATF3, DLX2, CFL2, FAAP24, FOXN2, NCBP2, ZNF320, POU2F2, YEATS4, NAP1L1, ZNF658, ZNF674, HOXB5, H2BC21, LHX6, PATZ1, DMRTB1, ZNF280B, CUX2, SPIC, GTF2I, ZNF575, ZBTB17, RORA, ZNF24, SSX3, RUVBL1, RHOXF1, ZBTB34, HDAC8, PHF21A, HEY1, TFEB, ZNF18, ZNF90, SMC3, HOXC13, ACO1, HNF1B, PAX1, LUZP2, KLF9, HSF2, USF2, NKX2-2, ZFP41, CBFB, ETS2, SF1, GLIS2, NFATC3, NR3C2, RB1, MYOG, ZNF84, PPP2R3B, REL, NANOG, GTF2IRD1, ZNF146, ZNF500, ZFX, IRX5, ZNF546, HDAC1, TEAD1, NKX1-1, TAGLN2, ZNF777, ZNF286A, ZNF280A, SUCLG1, PDE6H, HSF4, KLF5, MEF2A, ZNF585A, DDX53, MITF, DNAJC21, BHLHE40, ZNF471, ZNF226, CEBPA, PLAGL1, ZBTB35, CRX, RNF138, SFT2D1, ZNF667, MAGEA8, E2F2, ZIM2, ZNF721, ZNF384, ZNF155, E2F3, FOXI1, ZSCAN18, FOXA2, MYBL2, ELK1, ZSCAN29, NFE2L3, ZNF565, GTF2A1L, GTF2F1, ZNF423, ZNF70, TCF15, ADNP2, ZNF264, ZNF875, ACAA1, HOXD13, LMO2, KLF3, NKX2-4, MEF2B, RELA, BHLHE41, TSC22D4, SMARCC2, IRF9, ZNF114, XRCC4, SP8, BCL3, ZNF599, MAF, ZNF334, ZNF697, SRF, ASCL2, MIXL1, METTL3, SPZ1, FOXD3, ZNF304, GATA3, E2F5, FOXN4, ZBTB5, RREB1, ZNF451, CBX3, TEAD3, AEBP2, ZNF85, ZNF621, LUZP1, RBM3, ZNF253, PIR, ZNF764, ZNF189, GTF2H3, ZNF678, GSC, ZSCAN10, KHDC4, ZNF248, ZNF502, KAT2A, MNX1, HIF3A, ZKSCAN3, ZNF273, HLCS, ZNF562, HNRNPLL, LHX5, ZNF660, ZNF215, MGA, ONECUT1, ZNF648, HOXB1, DMRTC2, ZNF69, TEF, ZNF774, TBXT, MKX, ZNF768, HMX3, NELFB, PIK3C3, SIX2, TBP, ZNF234, MSRA, ZBTB48, FOXO3, NR2C1, PLAGL2, ZNF716, SOD1, MSC, FOXA1, ZNF468, ZNF772, RBFOX2, DLX1, ATF2, ZC3H7A, MXI1, CSTF2, PDX1, HAND1, MAFG, ZNF579, ZNF780B, ZNF251, ZNF404, SEBOX, ZSCAN9, ZNF577, SOX5, MAGED4, ZNF595, SOX14, ZNF572, ZNF281, STUB1, ZZZ3, HOXA9, ZNF91, MYPOP, TRPS1, ZNF257, HOXA6, ZNF19, CKMT1B, ZBTB43, TAF7, HSPA1L, ZNF208, ZNF25, MZF1, ZNF431, ZNF814, ZNF561, CLOCK, DUS3L, NOC2L, ZNF445, NR4A3, ZNF213, JUNB, BCL11A, LRRFIP1, H2BC15, CSNK2B, LCORL, NR1H3, PAX3, KLF12, H2AC21, THRB, RFXANK, ZNF605, RFX4, ZNF239, SHOX2, EP300, ZNF33A, ZNF516, TIMM44, E2F1, ERG, ZNF717, ZNF417, ZNF792, ZNF573, ZMAT2, ZNF691, HLTF, ZXDC, ZBTB24, LBX1, SP1, ZNF534, SKOR1, IRF7, TGIF2LX, ZNF563, FOXJ3, RAB18, CNOT3, ZNF813, BACH1, ZIC5, SIRT6, JDP2, ZNF730, ZNF688, ZNF610, MTF1, ZNF263, YWHAZ, USP39, HES5, ATF3, ZSCAN31, ZNF558, SF3B1, ESRRA, ZFP37, MED30, ZNF784, ZNF559, TP73, SRRM3, SOHLH2, ONECUT2, ZSCAN20, NELFE, PAX8, ZNF844, OSR1, NR6A1, MYB, ZNF853, ZXDA, ZNF385A, CCN5, BMAL1, MESP1, GLIS3, PTPMT1, FOXD4L1, INSM1, ETFB, ZBTB38, CEBPB, ZBTB18, NR2C2, NKX6-3, HNF4G, FOXH1, DUSP22, ZBTB6, PAX6, ZNF430, ZNF117, ZNF709, CDX1, NFIA, NR5A1, MEOX1, CUX1, ZNF704, UNCX, ZNF335, HEY2, ZNF878, SOX6, ZNF45, KLF14, ZSWIM1, SNAI1, ZNF654, POLR3A, CYB5R1, RAB2A, DTL, NR0B1, HOXB9, HOXC11, GRHL2, MDM2, PRDX5, ALX3, ZNF382, SUPT20H, POLR3G, ZNF3, C19orf25, HHAT, ZBTB47, ZNF174, HOXD1, ZNF302, MYF6, MAGOH, FOXE1, ZEB1, DDX43, FIZ1, PGAM2, GPANK1, MSRB3, TBX21, ZNF705G, SRBD1, STAT4, PPARGC1A, RHOXF2, HCFC1, HOXD12, HOXD8, ARID3C, ZBTB40, RCOR1, FOXC1, TRAF4, TGIF2, SKOR2, BHLHE23, ZHX1, AGAP2, HMGA2, ZNF486, MIEF1, GRHPR, EDN1, ZNF793, ZNF33B, ZNF415, HOXC10, ZNF28, SOX12, ZFHX2, ZNF276, ZNF684, ZSCAN32, ZIC2, MYEF2, CDC5L, ZNF501, BRF1, MLX, ZBTB4, ZNF532, ZNF93, CARF, GAR1, MYBL1, RPS6KA5, OVOL3, SOX7, THAP5, ZSCAN26, RPS10, PQBP1, ZNF133, BNC1, SOX17, FOXL1, ZNF503, ZNF587, APEX2, IRX2, FOXO6, ID2, ADARB1, LHX9, GMEB1, ZNF594, ESR2, ZIC1, ZNF555, ZNF100, ZNF845, ZNF10, HCLS1, FGF19, ZNF596, METTL14, HSF1, SIX1, TIMM8A, PHOX2A, ZNF57, ZNF763, ZNF707, PAX4, ZNF530, PRRX2, ZNF616, ZFP57, SALL2, NOBOX, ZNF749, GLI4, MYNN, ZNF585B, CREBL2, TSNAX, GATA5, ZBTB33, FIP1L1, ZNF410, PBX3, ERF, NR5A2, EXO5, ZNF22, ZNF138, TWIST2, FHL2, GTF3A, ZNF141, ZNF101, SOX30, PRDM12, ZNF846, ZNF791, BHLHA15, ZNF770, ZNF664, POU4F2, ZBTB11, ETV7, CLK1, ZRSR2, HOXC9, IKZF2, PKNOX1, ZNF26, ZNF136, ZNF30, PRDM9, GABPA, ZNF383, ZNF776, ZNF526, ZNF787, ZNF708, TFE3, ZNF571, CREB5, EXOSC3, ZNF354C, ZNF20, OTP, RUNX3, THAP1, ZBTB7C, BARX1, XPA, TBX4, FOXR1, THAP11, HES7, HESX1, ZNF514, IRF4, BAX, POU4F3, NKX3-1, EIF5A2, PICK1, ZNF507, SP100, NR1H2, HIF1A, ZNF81, A1CF, LHX2, MTHFD1, ARGFX, NFE2L2, ZNF134, NMRAL1, HLF, MCTP2, MEF2D, ZNF646, HTATIP2, MLXIPL, GBX2, LHX3, PAX7, ZNF480, HIC2, NFIC, ZNF529, VEZF1, AVEN, ZNF624, TAF9, SMARCB1, RFX1, ZNF821, CEBPZ, FOXF1, ZNF627, ATF7, IRF3, ZBTB32, FUBP1, AHR, KLF15, SP4, ZNF880, HSPA5, TBX20, ZNF44, EGR1, RBAK, DNMT1, POU4F1, RPL6, FOXD4L4, MAP4K2, ZNF718, NNT, VDR, SMPX, ZSCAN5C, YY2, CTNNB1, REST, GTF2B, ZNF180, CDX2, ZSCAN22, LEF1, ZNF740, SMAD9, RFX3, ZNF775, SATB1, SND1, ZNF181, ZNF32, LTF, ZNF345, ZNF283, ZNF536, GLI3, ESRRG, ECSIT, ZNF519, ZNF710, ZNF510, SP6, MSGN1, ZNF66, ZNF432, ZNF606, E2F7, ZNF266, ARNT, UBXN1, ZNF676, KCNIP1, UBP1, ZBTB14, GLI2, HIRIP3, NFATC1, RAB14, DMRT3, CERS4, TBX1, NR2F2, AGGF1, ZNF619, ZNF837, ZFY, RARG, PRNP, TOPORS, ZNF92, NCALD, DMRTA2, ZNF653, TLX1, FOXO4, ZNF665, MEX3C, ZNF607, SLC18A1, NEUROD1, BARX2, ZBTB44, ZNF425, TIA1, NKX2-3, ZNF80, ASPSCR1, ENO1, MRPL2, ZNF329, DEAF1, ZNF77, BARHL1, XG, CXXC1, HIVEP1, ANXA1, FOXN3, HOXA11, NFIX, SNAI2, PROP1, ZNF625, RO60, SOX18, ZNF677, POU6F2, ZNF440, ZBTB22, P4HB, HNRNPH3, FEZF2, IKZF3, HINFP, NR1D1, CELF5, ZNF547, PCK2, GFI1, MECOM, DUX4, VAX2, LMX1B, PITX1, SRP9, TBL1XR1, SETDB1, SMARCA4, ZNF808, ZFP82, PURA, MBTPS2, STAT5A, SETBP1, LMX1A, MSX2, GADD45A, MYCN, ISX, ZNF175, MBD4, MYC, FOSB, FOXF2, ZNF99, SOX9, NUP133, GTPBP6, BARHL2, PHOX2B, ZNF597, ZNF679, TBX19, TCF3, ZNF705A, ZNF75D, TFAP2C, ZNF296, MAPK1, CREB1, CCNT2, KRABD5, ZNF773, KDM2B, ZNF493, ZNF83, SPI1, STAT5B, MAZ, STAT1, ZNF160, ATF4, RARA, CENPB, DBX1, H2AZ1, ZBED6, MYLK, HDAC6, KLF1, ZNF267, ZNF169, ZNF584, ZNF496, ZNF556, NEUROG2, ZNF613, ZNF367, DUXB, SOX1, LHX4, ZNF626, ELF1, ZBTB45, ZNF23, PAX2, ATOH1, HNF4A, GRHL1, TCEAL2, THAP12, ZNF232, ZNF441, ZBTB39, SMAD6, IL24, ZNF492, YY1, THRA, ZNF586, ZNF713, MEIS2, ZNF76, HOXD10, ZNF761, ZNF74, IRF1, EEF1AKMT3, ZNF782, GATA2, CIC, PKNOX2, OSR2, ZNF285, RELB, ARID3B, FOXO1, RBM7, TLX3, ZNF224, TFEC, OLIG2, TP53, NPAS2, TBX15, ZNF17, GATA4, PBX1, SOX11, FOXG1, R3HDM2, ZNF569, ZNF300, TRIP10, BAD, CEBPG, RAX2, ZFP14, ZNF398, TFCP2, SUZ12, DHX36, BCL11B, NKX2-1, SEMA4A, SMAD4, MEIS3, ZNF182, ZNF525, ANHX, TCEAL6, ZNF222, ZNF439, RBPJ, FOXP2, PTCD1, NR1I2, ASAP3, ARFGAP1, HOMEZ, DNMT3A, FOXP3, ESRP2, WT1, TFAP2E, ZNF829, PBX4, ZDHHC15, RBM8A, SAP30, ZNF528, DPF1, ZNF37A, ZNF700, HOXB8, ZC3H11A, TGIF2LY, ZNF735, NMI, TAL1, SALL4, ZNF207, ZNF202, ZNF891, ZNF8, ZNF418, CBX7, ING3, FOXA3, POU3F2, E4F1, GATA6, HCFC2, EVX2, RLF, AHCTF1, HOXC6, EEF1D, ZNF467, ZNF444, HNRNPC, JUN, IVD, HOXB7, TBX10, ETV1, NELFA, DAZAP1, SSBP3, ZNF275, ZSCAN5B, ZNF816, ZNF799, ZNF540, GSC2, ZNF668, GTF3C2, FOXD4L6, ALX1, FOXK1, PSMC2, RXRA, SOX10, ZNF407, KDM5B, NKX2-8, ZNF629, ATF5, HOXA2, HDAC2, MEOX2, PPARA, ZFP42, ZNF628, NFIB, ZNF649, TRIM28, NFYA, BPTF, ZBTB26, ZNF408, LHX8, RFC2, ELK3, ZSCAN4, ZFP30, ZNF566, HMBOX1, RORC, HOXD4, RAN, KLF8, DDX4, VPS72, CHD1, EN2, ZCCHC14, FOXJ2, ZKSCAN7, ZNF442, SCRT2, PRDM15, ZNF560, NPDC1, HOXD3, MAFF, ZKSCAN4, LSM6, NR2F1, RBMS1, ZNF2, SALL3, TBX3, ZNF771, VAMP3, CDX4, ZNF184, VSX1, HSFY2, IRF6, ZNF324, SFPQ, CPEB1, ZNF497, SOX2, ZNF687, ZFP92, TPPP, GTF3C5, PML, MEF2C, POLI, NFAT5, DPRX, ZBTB16, HOXB4, DGCR8, POU3F4, ZNF140, TLX2, ZNF416, RORB, SPAG7, NHLH1, ASCC1, TCFL5, ZNF639, NRL, ZMAT4, ARX, STAT3, RNF114, ZNF614, GMEB2, DBP, ZNF620, FOXR2, NOTO, ZNF195, HOXD11, LARP4, FIGLA, GBX1, MXD4, ZNF157, CAT, ZNF580, GATA1, ZNF682, ZNF366, KLF7, DLX3, SCMH1, ZKSCAN1, ZNF75A, ZNF212, ZNF548, PHLDA2, BACH2, ZNF322, ZNF16, DDX20, HOXA13, CREB3L1, ZNF394, ZSCAN21, NR4A1, PRDM14, ZSCAN25, DMRTA1, ZFP91, ANXA11, ZBTB7B, EGR3, ZNF696, ZNF148, RIOK2, TFAP2A, SNRNP70, ZNF567, BHLHE22, OTX1, ZFHX3, YWHAE, SRY, IRX1, SOX8, ZSCAN23, TP63, ZNF454, ZNF391, ZFP62, PPP5C, LARP1, ZNF692, FOSL2, NR1H4, TGIF1, TBX5, ATF6B, HOXC12, SP110, ZIM3, CHD2, ZNF830, EGR4, PRDM10, RAD21, ZDHHC24, PRDM13, ZNF225, ZNF860, MSX1, TAF1, ZNF165, ZNF177, MACROH2A1, ISL1, ZNF414, IKZF5, ZNF835, TOB2, ZXDB, SOX21, FOXC2, IKZF1, RAB7A, ZNF274, SREBF2, PARP1, PDLIM5, NRF1, KLF6, TFDP1, GLYCTK, ABCF2, ZBTB2, TWIST1, HOXC8, NUCB1, NFATC4, UGP2, MYRF, MTA3, CHURC1, DLX6, HHEX, ZNF680, ZFP64, ZNF124, ZBTB25, AIRE, ZNF778, ZSCAN5A, ZNF543, GCM2, SPATS2, ZNF449, ZNF429, DIABLO, HLX, NAGS, SMAD3, NHLH2, MAGEF1, ZMIZ1, PLG, ZNF443, ARNT2, CBFA2T2, ZNF583, PEG3, UBE2K, ZNF729, ZKSCAN8, HNRNPA1, TSN, ZNF521, OLIG3, TBX2, GPD1, ZNF554, STAT2, TPI1, ZNF35, ZBED1, NFKB2, ZNF223, MESP2, ABL1, SOX15, POU5F1, DMRT2, CTCFL, HOXA5, ZNF227, TFAP2B, SMAD1, PTF1A, SPIB, ZNF358, ETV3, MAX, MBD1, PRDM6, MAFK, MRPS25, NKX3-2, ZNF786, ZNF550, EOMES, POU3F3, ZKSCAN5, GSX1, ZNF197, ZNF598, SIX4, TBPL2, ZHX3, CREB3L2, ZNF284, ZBTB37, HP1BP3, GSX2, ZEB2, PSMA6, ZNF485, ZNF883, ATOH7, RBM17, E2F4, HDX, ZNF681, CPTP, RNASEH2C, BBX, JUND, TAF1A, DNTTIP1, ZSCAN1, EPAS1, NFYC, ZBTB42, GOT1, FOS, RUNX2, BDP1, ZNF727, ZFP3, PDS5A, RXRB, CANX, MIOS, NEUROG1, VSX2, ETV5, RFX5, TFAM, NFIL3, HSF5, ZNF766, ZNF331, DIS3, ZNF282, ATF1, ZNF841, FEZ1, ZFP1, NF1, ZNF112, USF1, SNRPB2, BATF, EWSR1, JAZF1, TIMELESS, ELF3, ZNF655, PAXIP1, PRRX1, SPDEF, PRDM11, SMAP2, ZNF483, ZNF527, HMG20A, ZNF254, ZNF324B, BSX, ZNF652, TRIM69, MLXIP, NANOS1, PITX3, LHX1, PPARD, WDR83, FOXP1, ARID5B, ZNF333, IRX6, ZNF396, HOXC5, CEBPD, ASH2L, ZNF578, ZNF214, LBX2, ZNF316, NFE2, ZBTB41, FOXD2, WRNIP1, ZIK1, ZNF564, FOXB1, ZNF154, UQCRB, TBR1, HELT, ZNF544, TRMO, PITX2, ZNF589, HMGN3, KLF13, ZNF570, ZNF706, PHTF1, ZNF524, HES2, ZNF426, RFX2, LYL1, ZNF669, PRDM5, NR2F6, RPP25, ZNF280D, TEAD4, FOXN1, YBX1, ZNF433, SIN3A, SIX5, PRDM7, ETV4, PDCD11, RXRG, POLE3, HNF1A, ZBTB7A, HMX2, ZNF823, CDK2AP1, TRMT1, KLF16, ALX4, ELF4, TRIM21, FOXQ1, ZNF701, HNRNPA0, SNAPC4, ING4, ZNF14, FOXM1, ZNF337, GZF1, ZNF350, RUNX1, CTCF, DMRT1, ZNF354A, ZNF611, ZNF317, YOD1, RARB, AR, HOXA1, XRCC1, ZBTB1, BCL6B, CNOT4, ESR1, NR2E1, ZNF746, OLIG1, BRCA1, HOXB6, MBNL2, TBX22, RPS4X, EBF1, GCM1, FEZF1, KMT2A, POU3F1, ZNF98, ZSCAN12, CREM, HOXC4, ZNF581, DAB2, DMC1, PRDM16, ZNF836, ZNF714, ZNF726, SOX4, EMX2, IRF2, RPL35, ZNF592, ZNF205, INSM2, ELF5, ESX1, AFF4, CELF6, ZFP28, RBBP9, NKX6-2, TFAP2D, ATF6, RAX, MAFA, OVOL2, SOCS4, ZNF79, ZNF670, TULP1, ZNF490, ZNF615, ZNF582, EVX1, ZFP69, ZIC3, MBD2, KDM5D, ZNF699, ZNF71, ZNF879, PPP1R10, ASCL1, EGR2, ZNF135, THOC2, HOXD9, PAX5, SIX6, ARID5A, ZNF230, HOXB13, FOSL1, TFDP2, SCRT1, TCF7L2, NKX2-5, ZNF662, GTPBP1, MECP2, HES6, ZNF470, GIT2, MNT, NUP107
